Paper: PMC3514496
Gene lists read by software from the paper's tables and supplementary files (Rummagene). Names were converted to human gene symbols, whatever the organism studied; row order is not kept.

Column: ncomms2212-s1.pdf-1-Unnamed_0
Caption: Supplementary InformationSupplementary Figures S1-S7, Supplementary Tables S1-S2, Supplementary Methods and Supplementary References
Genes (10): ATG4A, BAD, BCL2, DAPK1, EIF2AK3, GABARAPL1, JUN, JUNB, MAP1LC3B, ULK1
